Paper: PMC6896979
Source: Rummagene, which extracts columns of genes from supplementary tables. Genes are given as human symbols even where the study used another organism, and not in the table's order.

Column: dvz023.nxml--Gene
Caption: groups for enrichment analysis (Supplementary Table S1). The top 10 DMPs are presented in **Table 4**  differentially methylated probe analysis (corrected P-value <0.00001)BCAS1MFGE8ZNF689CCNYL1PEBP4UNC93B1PHF12RALBFREM2DLGAP1
Genes (10): BCAS1, CCNYL1, DLGAP1, FREM2, MFGE8, PEBP4, PHF12, RALB, UNC93B1, ZNF689
